Paper: PMC9558418
Source: Rummagene, which extracts columns of genes from supplementary tables. Genes are given as human symbols even where the study used another organism, and not in the table's order.

Column: 12943_2022_1641_MOESM2_ESM.xlsx-Add_Table_2_-_Genes_significan-Additional_Table_2_Genes_significantly_overexpressed_in_Ewing_compared_to_any_of_70_normal_tissue_types
Caption: Since the neomorphic DNA-binding preferences of EF**1**  Additional file 2: Additional Tables 1-5
Genes (32): ADGRG2 ADRB3 ARTN BDP1 CCDC171 CHD3 CLEC11A CNMD CYP26B1 DKK2 FAT4 FCGRT GLCE GLG1 HS3ST4 JAKMIP2 KDSR LIPI LOXHD1 LPAR4 NR0B1 PAX7 PCDH8 PGLYRP2 POU4F2 QRFPR RBM11 SIAH3 SLC17A8 SOX11 TDRD3 ZDHHC21
